Source: Rummagene, which extracts columns of genes from supplementary tables. Genes are given as human symbols even where the study used another organism, and not in the table's order.

Genes (2272): AACS, AAK1, AATF, ABAT, ABCA1, ABCA12, ABCA7, ABCC11, ABCD3, ABCG1, ABCG2, ABI3BP, ABITRAM, ABRACL, ACACB, ACAD8, ACAD9, ACBD4, ACBD6, ACE2, ACER2, ACKR1, ACKR2, ACOT13, ACOT4, ACOT7, ACOX2, ACOXL, ACP3, ACP4, ACP6, ACSF2, ACSL5, ACSS3, ACTA2, ACTN1, ACTR3B, ACTR3C, ACTR6, ADAM12, ADAM15, ADAM33, ADAM9, ADAMTS3, ADAMTSL4, ADAP2, ADARB1, ADCK1, ADCY7, ADD1, ADGRF5, ADGRG1, ADGRG5, ADGRG6, ADGRL3, ADIPOR2, ADNP, ADORA2A, ADRA2A, AEBP2, AFAP1, AFDN, AFF3, AGA, AGER, AGPAT5, AHDC1, AHNAK, AHR, AICDA, AIDA, AIF1, AIF1L, AK4, AKAP12, AKIP1, AKT3, ALAS1, ALDH16A1, ALDH4A1, ALDH5A1, ALDOA, ALG5, ALKAL2, ALKBH4, ALKBH5, ALOXE3, ALPP, ALS2CL, AMN, AMOT, AMOTL2, AMPD3, ANGPTL2, ANGPTL4, ANK3, ANKDD1A, ANKFN1, ANKRD10, ANKRD11, ANKRD13B, ANKRD24, ANKRD36B, ANKRD37, ANKRD44, ANKRD53, ANKRD6, ANKS1B, ANP32E, ANTXR1, ANXA11, ANXA3, ANXA4, ANXA8, AP3B2, AP3S1, AP5B1, AP5S1, APAF1, APBA1, APH1B, APIP, APLN, APOBEC2, APOBR, APOL4, APP, AQP1, ARAP3, ARB2A, ARHGAP24, ARHGAP28, ARHGAP30, ARHGAP4, ARHGAP42, ARHGAP45, ARHGAP9, ARHGEF15, ARHGEF16, ARHGEF35, ARHGEF4, ARHGEF7, ARID3A, ARID3B, ARIH2, ARL16, ARL4C, ARL6IP1, ARL6IP6, ARLN, ARMC9, ARMH1, ARMH4, ARNT2, ARPC2, ARRDC1, ARRDC3, ARSB, ARSG, ARSI, ARSK, ART5, ARTN, ARVCF, ASAH1, ASAP2, ASB4, ASIC3, ASPA, ASTE1, ASXL3, ATF3, ATG16L2, ATG4C, ATG4D, ATMIN, ATP1A1, ATP2A3, ATP2C2, ATP5MJ, ATP6AP1, ATP6V0A1, ATP6V0D1, ATP6V0E1, ATP6V1B2, ATP6V1C2, ATP6V1D, ATP9B, ATRN, ATXN1L, ATXN2, AVIL, B3GNT2, B4GALT2, B4GAT1, BACH1, BASP1, BATF, BAZ2B, BBLN, BCAP31, BCAR3, BCAT2, BCKDHB, BCL6, BCL6B, BCORL1, BEST4, BFAR, BHLHE40, BICDL1, BICRA, BICRAL, BIN2, BIN3, BKGD, BLCAP, BLNK, BMAL1, BMP2, BMP6, BMX, BNIP3L, BOLA1, BPGM, BRAF, BRCA1, BRWD3, BSG, BTBD2, BTBD3, BTBD7, BTD, BTF3, BTG2, BTNL9, BUD31, BZW1, C10orf90, C11orf91, C12orf75, C15orf61, C16orf54, C1D, C1GALT1C1, C1QTNF3, C1QTNF7, C1orf21, C1orf226, C22orf15, C2CD2L, C2CD4D, C2orf72, C3orf52, C4BPB, C5, C5AR2, C6orf89, C8orf33, C8orf58, CA10, CA12, CA4, CABLES1, CACNA1A, CACNA1D, CACNB4, CACYBP, CADM3, CADPS2, CALCRL, CALHM4, CALM1, CAMK2A, CAMK2N1, CAP2, CAPN12, CAPN14, CAPN15, CARD10, CARD16, CARF, CARMIL1, CARMIL2, CARNS1, CARS1, CASP1, CAST, CATSPER2, CATSPERB, CBX2, CBY2, CCDC127, CCDC13, CCDC170, CCDC28A, CCDC57, CCDC85A, CCDC88C, CCDC91, CCDC97, CCNB1IP1, CCND1, CCND2, CCNG2, CCNY, CCR7, CCRL2, CCSAP, CD163L1, CD200R1, CD209, CD2BP2, CD300LG, CD36, CD63, CD83, CDC42, CDC42EP1, CDC50B, CDCA7L, CDH6, CDK17, CDK19, CDK2, CDK9, CDKN1B, CDKN2B, CDO1, CDR2, CDR2L, CEBPA, CELSR1, CENATAC, CEP72, CERS6, CES1, CES4A, CETN2, CETN3, CETP, CFAP263, CFAP52, CFAP58, CFD, CFDP1, CFI, CFP, CGA, CGB3, CGB5, CGB7, CGB8, CHAD, CHD2, CHI3L2, CHID1, CHKA, CHLSN, CHMP4B, CHRD, CIAO2A, CIMAP3, CITED2, CITED4, CKB, CKS2, CLC, CLCN6, CLDN1, CLDN14, CLDN16, CLDN19, CLDN6, CLDN7, CLDN9, CLEC4M, CLEC7A, CLIC1, CLIC4, CLMB, CLMN, CLN5, CLNK, CLPX, CLTCL1, CNIH4, CNN3, CNNM4, CNPPD1, CNTROB, COA1, COASY, COG3, COL17A1, COL27A1, COL28A1, COL2A1, COL4A5, COL8A1, COL8A2, COLEC12, COPZ1, CORO2A, CORO6, COX17, COX4I1, COX6C, COX7A2, COX7A2L, COX7C, CPA1, CPEB2, CPED1, CPLANE1, CPLX1, CPOX, CPT1B, CPT2, CPXM2, CRACD, CRELD2, CRKL, CROCC, CRYBG1, CSF2RB, CSHL1, CSNK1E, CSNK2A2, CSRP2, CST6, CST7, CTBP2, CTHRC1, CTLA4, CTPS2, CTSA, CTSB, CTSH, CTSK, CTSV, CTSZ, CUBN, CUL2, CX3CR1, CXCL1, CXCL10, CXCL14, CXCR4, CXCR6, CXXC1, CYB5B, CYB5R1, CYBB, CYFIP2, CYLD, CYP11A1, CYP2J2, CYP4V2, CYP8B1, CYSLTR1, CYTH3, CYTL1, CYYR1, DACT1, DACT2, DAD1, DAPK2, DAXX, DBF4, DBI, DCAF10, DCP2, DCTN1, DCUN1D3, DDA1, DDIT4L, DDR1, DDR2, DDX31, DEDD, DEDD2, DEF6, DEF8, DEGS1, DEGS2, DENND1C, DENND2B, DENND4A, DEPDC5, DEPP1, DERL3, DGCR8, DGKA, DGKG, DGKI, DHX57, DIAPH1, DIMT1, DIO2, DISP1, DKK1, DLG3, DLST, DLX4, DLX5, DLX6, DMP1, DNAH11, DNAH2, DNAJB2, DNAJB6, DNAJC1, DNAJC19, DNAJC8, DNAL4, DNASE2, DNM2, DNMT3A, DOCK1, DOCK5, DOCK8, DOT1L, DPEP2, DPEP2NB, DPP7, DPRX, DPY30, DPYD, DRD4, DRG2, DSN1, DSP, DTNB, DTX4, DUSP1, DUSP23, DUSP4, DUSP5, DYNC1LI1, DYNC2H1, DYNC2I1, DYNLL1, DYNLT4, DYRK2, E2F8, EAF1, EBI3, ECHS1, ECM1, ECRG4, EDEM2, EDF1, EDNRB, EEF2K, EEPD1, EFHC1, EFHD1, EFNA1, EFNB1, EGFR, EGLN1, EGLN3, EHD3, EID1, EIF1, EIF1AD, EIF1B, EIF3C, EIF3E, EIF3H, EIF4B, EIF4EBP2, EIF4EBP3, EIF4ENIF1, EIF4H, ELF3, ELF4, ELK1, ELL2, ELMO1, ELMO3, ELOVL5, ELP3, EMC4, EMC7, EMP3, ENG, ENO1, ENO3, ENPP1, EOLA1, EOLA2, EPHA3, EPHB3, EPHB6, EPS15L1, EPS8L1, ERC2, ERGIC1, ERGIC3, ERICH5, ERLIN1, ERLN, ERO1A, ERP29, ERP44, ERRFI1, ERV3-1, ERVFRD-1, ERVH48-1, ESRP2, ESYT1, ETNK1, ETS1, ETS2, ETV5, EVA1B, EVI2A, EVL, EXOC3, EXOC8, EXOSC5, EZHIP, EZR, F13A1, F2R, F8, FABP3, FABP4, FAM110D, FAM120A, FAM120AOS, FAM168B, FAM178B, FAM180A, FAM184A, FAM20A, FAM20B, FAM219A, FAM222A, FAM228B, FAM3B, FAM43A, FAM78A, FANCA, FANCE, FANK1, FAP, FAT4, FBLIM1, FBLN7, FBN2, FBXL16, FBXL3, FBXO24, FBXO34, FBXO6, FBXO9, FCER1G, FCHO2, FCHSD2, FCRLB, FEM1C, FER1L5, FES, FEZ2, FGD6, FGF10, FGF12, FGF22, FGF7, FGFR1OP2, FHIP1A, FHL2, FKBP2, FKBP5, FKBP8, FKBP9, FKBPL, FLNB, FLRT3, FLT1, FLVCR2, FMN1, FMO1, FMOD, FNBP1L, FNIP2, FOLR2, FOSL2, FOXJ2, FOXJ3, FOXN3, FOXO3, FPGS, FPR3, FRMD4A, FRRS1, FRS2, FRY, FRZB, FSAF1, FSCN2, FST, FSTL1, FSTL3, FURIN, FUT8, FUT9, FXN, FYN, FZD1, FZD7, G3BP2, GAB2, GABARAPL1, GABRA3, GABRA4, GABRB1, GABRR1, GADD45G, GALE, GALK1, GALNT11, GALNT12, GALNT14, GALNT2, GALNT3, GALNT7, GAN, GAPDH, GAR1, GAS2L1, GASK1A, GASK1B, GAST, GATA3, GATAD1, GBA1, GBE1, GBP1, GCA, GCH1, GCLM, GCNT1, GDA, GDF7, GDI2, GDPD1, GDPD3, GFOD2, GGA3, GGCX, GGTA1, GH1, GIMAP6, GLA, GLDN, GLIS3, GLMP, GLRX, GLUD1, GM2A, GMDS, GMNN, GNA12, GNA14, GNAI3, GNB1L, GNG2, GNL1, GNPTG, GORASP2, GOT1, GPAT3, GPAT4, GPATCH11, GPCPD1, GPIHBP1, GPLD1, GPNMB, GPR146, GPR155, GPR157, GPR17, GPR20, GPR34, GPR68, GPR85, GPR87, GPRC5B, GPS2, GPT, GPT2, GPX3, GRAMD1B, GRAMD1C, GRB10, GRB14, GRB2, GREM2, GRHL1, GRHL3, GRIA4, GRID2IP, GRIK4, GRIN2D, GRIN3B, GRK3, GRN, GSTA3, GSTK1, GSTM3, GSTZ1, GTF2A2, GTPBP2, GTPBP6, GUCA2A, GUCY1A2, H1-0, H2AC6, H2AJ, H2AZ1, H2BC4, H3C12, H4C16, H4C8, HAAO, HACD2, HACL2, HADHA, HAP1, HAS3, HAUS7, HAX1, HBE1, HDAC7, HDGF, HDHD5, HECTD3, HEG1, HERC5, HERPUD1, HEXB, HEXIM1, HEY1, HFE, HIC2, HIGD1A, HIGD1B, HILPDA, HK1, HK2, HLA-E, HLF, HMCES, HMCN2, HMGB2, HMGB3, HMGN3, HMOX1, HNRNPA0, HNRNPA1, HNRNPC, HNRNPLL, HOMER3, HOXC4, HPCAL1, HPGDS, HPS3, HS1BP3, HSBP1, HSD11B1, HSD17B1, HSD3B2, HSPA1A, HSPA1B, HSPA2, HSPG2, HTRA1, HTRA4, HYAL4, HYCC1, IBTK, ICA1, ICAM1, ICE1, ICOSLG, IDE, IDH2, IDNK, IER2, IER3, IFIT1, IFIT2, IFIT3, IFT25, IGBP1, IGF2R, IGFBP5, IGSF3, IGSF5, IGSF6, IGSF8, IKBKB, IL12RB2, IL1RAP, IL1RAPL2, IL20RA, IL27, IL27RA, IL2RB, IL2RG, IL32, IL33R, IL36RN, IL4I1, IL6R, ILRUN, IMPDH2, ING5, INHA, INHBA, INSIG1, INSL4, IP6K2, IPMK, IPPK, IQCN, IQGAP2, IQGAP3, IRAG1, IRAK2, IRF2BP2, IRF6, IRF7, IRS1, IRS2, ISCA2, ISM2, ITGA5, ITIH3, ITM2A, ITPKB, ITPR3, ITPRID2, ITSN2, IZUMO4, JHY, JPH2, JPT1, JPT2, JUP, KANSL1L, KANSL3, KARS1, KATNIP, KBTBD7, KBTBD8, KCNA7, KCNC4, KCNE1, KCNIP4, KCNJ5, KCNK1, KCNMB3, KCNT1, KCP, KCTD17, KCTD2, KCTD3, KCTD4, KCTD5, KCTD9, KDM1A, KDM3A, KEAP1, KEL, KGD4, KHDRBS3, KIAA0513, KIAA0753, KIAA1217, KIAA1549, KIAA1549L, KIAA1671, KIF17, KIF21B, KIF2A, KIT, KL, KLC2, KLF11, KLF16, KLF3, KLF4, KLHDC9, KLHL42, KLHL8, KLRD1, KLRG2, KMT2E, KMT5A, KRABD1, KRT15, KRT17, KRT19, KRT7, KYAT1, L1CAM, LACC1, LAGE3, LAMA4, LAMA5, LAMC2, LAMP1, LASP1NB, LBH, LCMT1, LCP1, LDAF1, LDHA, LDLR, LEKR1, LENG8, LEP, LEPROTL1, LFNG, LGALS3BP, LGALS8, LGI2, LGI4, LHB, LHFPL2, LIFR, LIG4, LIMCH1, LIMD1, LIMK1, LIMS1, LIN7A, LITAFD, LIX1, LMAN2L, LMBR1L, LMBRD1, LMCD1, LOC124903372, LONRF1, LONRF2, LOXHD1, LRATD2, LRFN3, LRFN4, LRG1, LRIG3, LRP3, LRRC1, LRRC27, LRRC32, LRRC37A3, LRRC37B, LRRC58, LRRC8A, LRRK2, LRRN3, LRRTM2, LSM1, LSMEM2, LSP1, LSS, LST1, LTBP1, LTBP2, LTBP4, LTF, LUC7L2, LURAP1, LY6D, LYN, LYPD6, LYPLA2, LYRM1, LYVE1, LZIC, MACROH2A2, MAD2L2, MAFA, MAFF, MAGEA10, MAGOH, MAML2, MAN1A1, MAN1B1, MAN1C1, MAOB, MAP1LC3C, MAP1S, MAP3K8, MAP3K9, MAP4K3, MAP6, MAP7D3, MAPK8, MAPK8IP2, MAPKAPK2, MARK1, MASP1, MATN2, MAX, MBD1, MBD2, MBNL3, MBTPS2, MCC, MCCC2, MCF2L, MDH1, ME3, MED12L, MED13L, MED21, MED28, MED31, MED4, MEF2A, MEGF10, MEGF6, MELK, MERTK, MESD, METTL4, METTL6, METTL9, MFAP1, MFAP2, MFAP5, MFF, MFHAS1, MGAT3, MGAT5, MGST2, MGST3, MICAL1, MICAL3, MICU3, MID1, MIIP, MINPP1, MKNK1, MLLT1, MLX, MMD, MME, MMP14, MMP15, MMP23B, MOB3A, MOB3C, MORC2, MORC4, MORF4L1, MORF4L2, MOSPD1, MOXD1, MPDU1, MPEG1, MPRIP, MRC1, MRI1, MROH8, MRPL15, MRPL21, MRPL41, MRPL51, MRPL52, MRPL54, MRPS11, MRPS18A, MRPS26, MRPS30, MRPS33, MRS2, MS4A15, MS4A7, MSRB1, MSRB3, MT1F, MT2A, MTA1, MTHFD1L, MTMR4, MTNR1B, MTSS2, MTUS1, MTX1, MUC15, MUC19, MUC4, MVP, MX1, MXD1, MXI1, MXRA5, MYCBP, MYCN, MYCT1, MYL9, MYLK, MYO15A, MYO7B, MYO9A, MYOCD, MYOF, MZT1, NAALADL2, NACA, NANS, NARF, NAT1, NAV2, NBAS, NBPF3, NBPF8, NBPF9, NCAPD2, NCEH1, NCF4, NCKIPSD, NCMAP, NCOA4, NCOR2, NCR3LG1, NCS1, NCSTN, NDE1, NDEL1, NDFIP2, NDRG1, NDRG4, NDUFA1, NDUFAF2, NDUFB4, NDUFS5, NEBL, NECAP2, NECTIN4, NEDD9, NEGR1, NEK11, NEK6, NEK8, NEU1, NEURL1, NEURL1B, NEXMIF, NF2, NFATC4, NFE2L2, NFIL3, NFKB1, NFYB, NHERF2, NHSL3, NIM1K, NIPAL3, NIPSNAP2, NKD2, NKIRAS1, NKPD1, NKRF, NLRP2, NME6, NMNAT2, NMT2, NMUR1, NNAT, NOD1, NOD2, NOL3, NOS1AP, NOS2, NOTCH4, NOVA2, NOX4, NOXA1, NPC2, NPEPPS, NPFFR2, NPIPB6, NPM1, NPNT, NPR3, NQO2, NR1D2, NR2C1, NR4A3, NR6A1, NRCAM, NRIP1, NRK, NRN1, NRSN2, NRXN2, NSL1, NSMCE2, NT5DC4, NT5E, NTF4, NTN1, NUCB2, NUP210L, NUPR1, NVL, OAF, OAS1, OAS2, OAS3, OBSCN, OCEL1, OCRL, ODAPH, OGN, OLFML1, OLFML3, OPRK1, OPTC, OPTN, OR9A2, OS9, OSR1, OSTM1, OTUD1, OVGP1, OXER1, OXGR1, OXSR1, P2RY14, P2RY2, P3H2, P4HA1, P4HA2, PABIR1, PACS1, PADI1, PALLD, PAM, PAPOLA, PAPPA2, PAQR3, PAQR7, PARD3, PARD6B, PARP6, PASK, PATJ, PAWR, PBLD, PC, PCED1A, PCGF3, PCLO, PCOLCE, PCP4L1, PCTP, PDCD4, PDCD6, PDE1C, PDE4D, PDE5A, PDE6G, PDE7B, PDE9A, PDIA4, PDIA5, PDK2, PDLIM2, PDLIM7, PDZD7, PDZRN3, PEA15, PEG3, PER3, PFDN6, PFKFB3, PFKFB4, PFKL, PFKP, PGAM1, PGAP6, PGBD2, PGK1, PGR, PHACTR2, PHAF1, PHB1, PHETA1, PHF10, PHF5A, PHKA2, PHPT1, PHYHD1, PHYHIP, PID1, PIGG, PIGS, PIGX, PIK3AP1, PIK3CB, PIK3R1, PINX1, PIP5K1B, PIP5K1C, PIP5KL1, PJA1, PKD1L2, PKD2, PKM, PLA2G4A, PLAAT3, PLAAT4, PLAC1, PLAC8, PLBD1, PLCB1, PLCB3, PLCXD2, PLD5, PLEKHA2, PLEKHA6, PLEKHF1, PLEKHF2, PLEKHH2, PLEKHM3, PLGRKT, PLIN2, PLLP, PLOD2, PLPP3, PLPP5, PLPP6, PLVAP, PLXDC1, PLXDC2, PLXNB1, PLXNC1, PM20D2, PMEL, PNCK, PNKD, PODNL1, PODXL, POFUT4, POLR2A, POLR2H, POLR2J, POMP, PON3, PORCN, POSTN, PPARG, PPFIA4, PPFIBP1, PPIB, PPIL2, PPIL3, PPIL4, PPIP5K2, PPL, PPP1CC, PPP1R12C, PPP1R15A, PPP1R16B, PPP1R18, PPP1R1C, PPP1R3C, PPP1R3G, PPP2CB, PPP2R3A, PPP2R5A, PPP3R1, PPT2, PRCD, PRDM8, PRDX1, PRDX5, PRDX6, PREP, PREX1, PRKAA2, PRKAB2, PRKD3, PROCA1, PROCR, PROM1, PROM2, PRPF38A, PRRG1, PRRG3, PRRT1B, PRSS12, PRSS22, PRSS27, PRX, PRXL2A, PSG2, PSG3, PSG7, PSMC3IP, PSME1, PSMG2, PTBP3, PTCH1, PTDSS2, PTGDS, PTGES, PTGES3, PTK2B, PTMA, PTPN12, PTPN13, PTPN3, PTPRA, PTPRD, PTPRQ, PTPRU, PTTG1IP, PURB, PYGL, QKI, QPCT, RAB13, RAB15, RAB17, RAB1A, RAB21, RAB25, RAB33B, RAB3B, RAB3IL1, RAB8B, RABGAP1L, RAD50, RAD51B, RALB, RALGAPA2, RALGPS1, RANBP10, RANBP2, RAP1A, RAP1GAP2, RAPGEF3, RAPSN, RARRES1, RARRES2, RASA2, RASAL1, RASD1, RASEF, RASGRF2, RASL10A, RASL11B, RASSF7, RASSF8, RAVER1, RBCK1, RBFOX2, RBM22, RBP3, RCAN1, RCAN3, RCC1, RCOR1, RDH10, RDH11, RDH13, REEP2, RELB, RELL1, RELT, REN, REPS2, REX1BD, REXO1, RFK, RFLNB, RGN, RGS11, RGS16, RHBDD2, RHBDD3, RHCG, RHOA, RHOBTB1, RHOBTB3, RHOD, RHOU, RILPL2, RIMKLA, RIMS3, RIOK1, RMC1, RMDN3, RMND5A, RNASE1, RNASE7, RNASEH2C, RNF122, RNF125, RNF126, RNF141, RNF150, RNF168, RNF170, RNF185, RNF213, RNF222, RNF223, RNF44, RNF5, RP1, RPA3, RPAP2, RPL10A, RPL11, RPL12, RPL14, RPL15, RPL18A, RPL21, RPL22, RPL22L1, RPL23, RPL24, RPL27, RPL27A, RPL29, RPL31, RPL32, RPL34, RPL35, RPL35A, RPL36, RPL36AL, RPL37, RPL37A, RPL38, RPL4, RPL5, RPL6, RPL7, RPL7A, RPL9, RPLP1, RPLP2, RPN1, RPRD1B, RPS11, RPS13, RPS14, RPS16, RPS17, RPS20, RPS21, RPS24, RPS25, RPS27, RPS27A, RPS27L, RPS3, RPS3A, RPS6, RPS6KA6, RPS7, RPS8, RRAD, RRAGC, RS1, RSL24D1, RSPH14, RSPH6A, RSPRY1, RTEL1, RTF2, RTN3, RUBCN, RUBCNL, RUNDC3B, RUSC2, RUVBL2, RXYLT1, RYR1, S100A10, S100A6, SACK1B, SACK1H, SARAF, SASH1, SAT1, SAXO3, SBF2, SBSPON, SCAF1, SCAMP3, SCAPER, SCARB1, SCARF2, SCD, SCIN, SCMH1, SCN11A, SCN1B, SCN4B, SCN9A, SCOC, SCUBE2, SDC2, SDC3, SDC4, SDF2, SDK2, SDR42E1, SEC11A, SEC14L1, SEC22B, SEC22C, SEC23A, SEC61G, SELENOK, SELENOO, SELP, SEMA4B, SEMA4C, SEPTIN10, SEPTIN11, SEPTIN3, SERAC1, SERPINB1, SERPINB10, SERPINB9, SERPINE1, SERPING1, SESN3, SF3B3, SF3B6, SFI1, SFMBT1, SFN, SFR1, SFXN3, SGK2, SGPP2, SH2B3, SH2D3A, SH3BP4, SH3BP5, SH3PXD2A, SH3PXD2B, SH3RF1, SH3TC2, SHC3, SHISA4, SHOC1, SHROOM3, SIAE, SIGLEC6, SIK2, SIK3, SIPA1L1, SIRAL2, SIRPA, SIRT1, SIRT5, SIX5, SKIC8, SKIDA1, SLAMF1, SLC10A3, SLC11A1, SLC16A1, SLC16A10, SLC16A3, SLC16A4, SLC17A5, SLC18B1, SLC19A2, SLC1A1, SLC1A3, SLC20A1, SLC22A11, SLC22A23, SLC23A1, SLC23A2, SLC25A18, SLC25A19, SLC25A20, SLC25A27, SLC25A30, SLC25A33, SLC25A35, SLC25A36, SLC25A4, SLC25A40, SLC25A43, SLC26A11, SLC26A6, SLC27A4, SLC28A1, SLC2A1, SLC2A12, SLC2A3, SLC2A4RG, SLC2A5, SLC2A8, SLC2A9, SLC35A2, SLC35F2, SLC37A2, SLC38A3, SLC38A9, SLC39A14, SLC40A1, SLC44A3, SLC44A5, SLC45A3, SLC45A4, SLC4A11, SLC4A7, SLC5A11, SLC60A1, SLC60A2, SLC6A17, SLC6A2, SLC6A6, SLC6A8, SLC7A4, SLC9A3, SLC9A9, SLCO2A1, SLCO2B1, SLCO4A1, SMAD7, SMAP1, SMARCA1, SMARCA2, SMARCA5, SMIM29, SMIM3, SMIM36, SMIM43, SMIM5, SMOX, SMPDL3A, SMUG1, SNAPC1, SND1, SNRPC, SNRPD2, SNRPE, SNRPG, SNTB1, SNX11, SNX18, SNX22, SNX3, SNX33, SNX5, SNX6, SNX9, SOD1, SOFU1, SORBS3, SOWAHC, SOX13, SP5, SPAG1, SPAG4, SPATA6L, SPATA9, SPDYA, SPDYE21, SPDYE3, SPEF2, SPEG, SPICE1, SPIDR, SPIN4, SPON1, SPOUT1, SPP1, SPPL3, SPRY3, SPRY4, SPTBN5, SPTLC3, SPX, SREBF1, SRGAP2, SRI, SRPK1, SRPK2, SRPX2, SRSF3, SRSF5, SRSF9, SSBP4, SSR1, ST18, ST6GALNAC1, ST6GALNAC3, ST6GALNAC4, ST8SIA4, ST8SIA6, STAC3, STAT5A, STAT6, STBD1, STC1, STC2, STEAP4, STIM2, STK11IP, STK17B, STK24, STMN1, STMN3, STOML2, STON2, STRADA, STRIP2, STX6, STYK1, STYXL2, SUB1, SUGP2, SULF1, SUN2, SURF2, SUV39H1, SWAP70, SYDE1, SYF2, SYN3, SYNC, SYNE1, SYNJ2BP, SYNPO2L, SYPL2, SYS1, SYT1, SYT17, SYT7, SYTL2, TAB3, TACC1, TAF1B, TAF3, TAF6, TANK, TAP1, TAPBP, TBC1D10C, TBC1D2, TBC1D22A, TBC1D30, TC2N, TCAF2, TCEAL1, TCEAL4, TCEAL8, TCEAL9, TCF21, TCF7L2, TCIM, TCN2, TDP1, TDRD3, TECR, TECTA, TENM4, TESK2, TET1, TET3, TEX14, TFPI2, TGM1, THEM5, THSD4, THSD7A, THY1, TIAM1, TIE1, TIMD4, TIMP1, TIMP3, TIPE1, TJP2, TLCD1, TLCD5, TLE6, TLNRD1, TLR3, TLR7, TM2D1, TM2D2, TM2D3, TM9SF2, TM9SF3, TMC5, TMCO1, TMEM101, TMEM107, TMEM109, TMEM128, TMEM131, TMEM132A, TMEM139, TMEM141, TMEM14C, TMEM168, TMEM176A, TMEM176B, TMEM179B, TMEM181, TMEM185A, TMEM208, TMEM225B, TMEM236, TMEM255B, TMEM258, TMEM259, TMEM268, TMEM273, TMEM38B, TMEM45A, TMEM50A, TMEM59, TMEM62, TMEM70, TMEM8B, TMEM91, TMPO, TMPRSS11F, TMPRSS2, TMPRSS6, TMTC4, TMX1, TNC, TNFAIP8, TNFRSF10D, TNFRSF11A, TNIP2, TNKS2, TNMD, TNNI2, TNNT1, TNR, TOB2, TOM1L1, TOMM7, TOR1B, TP53I13, TPBG, TPD52L2, TPI1, TPP1, TPPP, TPRG1L, TPST1, TPT1, TRABD, TRAF1, TRAF3, TRAFD1, TRAK1, TREM1, TREX2, TRIL, TRIM14, TRIM24, TRIM25, TRIM40, TRIM45, TRIM56, TRIM62, TRIM71, TRIML2, TRIP10, TRIP4, TRMT112, TRMT9B, TRPV4, TRPV6, TSGA10, TSLIG3C, TSPAN1, TSPAN10, TSPAN11, TSPAN13, TSPO2, TSPYL2, TSSK3, TSSK6, TTC1, TTC33, TTC39A, TTLL4, TUBB, TUBB3, TUBG2, TVP23A, TVP23B, TXK, TXNIP, TXNL4B, TYMP, TYRO3, TYROBP, U2AF1, UBA5, UBALD1, UBALD2, UBAP1, UBASH3B, UBE2B, UBE2D2, UBE2E1, UBE2K, UBE2N, UBE2Q2, UBE2Z, UBR1, UFSP1, UGCG, UGP2, ULK1, ULK4, UNC119, UNC5CL, UNG, UPB1, UQCR10, UQCRH, USP18, USP27X, USP28, USP31, USP9X, VAC14, VANGL2, VASH2, VAT1, VCAM1, VEGFA, VEGFC, VIT, VMA22, VNN1, VPS25, VSIG10L, VTCN1, VTI1B, VTN, VWA5A, VWCE, VXN, WBP1L, WBP2, WDFY2, WDR33, WDR43, WDR64, WDR82, WDR86, WDR89, WFDC1, WFIKKN1, WHRN, WNK3, WNT2, WRAP53, WWC3, WWP2, XAGE3, XK, XKR6, XPA, XRRA1, YEATS2, YIPF3, YOD1, YPEL4, ZBTB1, ZBTB20, ZBTB33, ZBTB4, ZBTB47, ZC2HC1A, ZCCHC2, ZDHHC14, ZDHHC21, ZDHHC24, ZDHHC9, ZFAND3, ZFAND5, ZFP3, ZFP36L1, ZFP62, ZFP69, ZFP90, ZFYVE21, ZFYVE26, ZMAT1, ZMAT2, ZMIZ1, ZMYND11, ZMYND8, ZNF114, ZNF133, ZNF135, ZNF175, ZNF195, ZNF268, ZNF273, ZNF286A, ZNF317, ZNF319, ZNF331, ZNF350, ZNF362, ZNF37A, ZNF395, ZNF414, ZNF428, ZNF432, ZNF441, ZNF462, ZNF467, ZNF469, ZNF488, ZNF517, ZNF525, ZNF544, ZNF554, ZNF555, ZNF605, ZNF616, ZNF628, ZNF662, ZNF669, ZNF677, ZNF703, ZNF75A, ZNF76, ZNF761, ZNF765, ZNF778, ZNF787, ZNF791, ZNF827, ZNF837, ZNF841, ZNF843, ZNF844, ZNF845, ZNF860, ZNF891, ZNFX1, ZPR1, ZSCAN12, ZSWIM5
Column: thnov11p5028s5.xlsx-Sheet3-Table_S3_Differentially_expressed_genes_DEGs
Caption: Supplementary table 3  Click here for additional data file

Paper: PMC7978310 (part 5 of 6)
